Source: Rummagene, which extracts columns of genes from supplementary tables. Genes are given as human symbols even where the study used another organism, and not in the table's order.

Genes (7): GALR1 GAPDH GTSF1 KRT222 TMEFF2 UPP2 ZMAT4
Column: CAM4-14-e70672-s002.docx-0-Gene

Paper: PMC11842869
